Source: Rummagene, which extracts columns of genes from supplementary tables. Genes are given as human symbols even where the study used another organism, and not in the table's order.

Genes (1275): ABCA1, ABCB4, ABCB6, ABCG1, ACE, ACE2, ACER1, ACHE, ACKR1, ACKR3, ACOX1, ACSL3, ACSL4, ACSL5, ACTG1, ACVRL1, ADA, ADAM10, ADAM12, ADAM17, ADAMTS18, ADCYAP1, ADIPOQ, ADM2, ADORA1, ADORA2A, ADORA2B, ADRA1A, ADRA1B, ADRA1D, ADRB1, ADRB2, AEBP1, AGPAT2, AGT, AGTR1, AHCY, AHR, AHRR, AIF1, AIP, AIRE, AKAP5, AKT1, ALB, ALDH1A2, ALX4, ANGPT1, ANGPT2, ANXA1, APC, APCS, APEX1, APLN, APLNR, APOA1, APOB, APOE, APOH, APP, AR, ARHGAP31, ARHGAP35, ARID1A, ARID4A, ARID4B, ARNT, ARNT2, ARRB1, ASB9, ASXL1, ASXL2, ATF2, ATF4, ATG7, ATP8A2, AXL, B4GALT1, BACH2, BARHL2, BARX2, BATF, BCL11B, BCL2L1, BCL3, BCL6, BCOR, BDNF, BEX3, BHLHA15, BHLHE40, BIRC5, BMI1, BMP10, BMP2, BMP4, BMP6, BMP7, BMPER, BNIP3L, BRD2, BRD4, BSCL2, BSG, BSN, BTK, C2CD5, C3, C3AR1, C5, C5AR1, C7, C9, CA1, CA4, CACNA1S, CALCA, CALCB, CALR, CAMP, CARD9, CARF, CARM1, CASP1, CASQ2, CAT, CAV1, CAV2, CBFB, CBX5, CCDC88A, CCKBR, CCL19, CCL2, CCL4, CCL5, CCL7, CCN5, CCNC, CCND3, CCNH, CCR2, CCR5, CD164, CD180, CD19, CD1D, CD2, CD274, CD28, CD36, CD38, CD3E, CD4, CD40, CD40LG, CD44, CD47, CD5, CD79A, CD80, CD81, CD82, CD83, CD86, CDH1, CDK6, CDKN1B, CDKN2A, CDX1, CDX2, CEACAM1, CEBPA, CEBPB, CEBPD, CEBPE, CEBPZ, CEP290, CFB, CFD, CFI, CFTR, CHADL, CHD4, CHI3L1, CHL1, CHRNA1, CHST2, CHST4, CHUK, CIITA, CIP2A, CISD1, CISH, CLCN5, CLDN6, CLEC11A, CLEC1B, CLEC7A, CMA1, CNR1, CNTF, COL1A1, COL2A1, COL4A3, COLQ, COMMD3-BMI1, CORT, CPXM1, CR1L, CR2, CREB1, CREB3L1, CREB3L3, CREBBP, CRH, CRLF2, CRP, CSF1, CSF2, CSF3, CSGALNACT1, CSHL1, CTBP1, CTCF, CTF1, CTNNB1, CTNND1, CTR9, CTSB, CTSE, CTSG, CTSZ, CUL7, CUX1, CX3CL1, CXCL12, CXCL13, CXCL8, CXCR2, CXCR4, CXXC5, CYB5R4, CYBB, CYLD, CYP1A1, CYP1A2, CYP27B1, CYP2E1, CYP4F2, DAB2, DACH1, DCN, DDR1, DDT, DEF6, DES, DGCR8, DIO2, DIO3, DKK1, DKK3, DLL1, DLL4, DLX6, DMD, DMRT1, DNAH8, DNAJB6, DNMT1, DNMT3A, DNMT3B, DOCK2, DPF2, DPPA3, DRD2, DRD3, DSCAML1, DSP, DSPP, DUSP1, DUSP14, DUSP16, DUSP5, DYSF, EAF1, EAF2, EBF1, EBI3, EDN1, EDNRA, EED, EEF2, EFNA2, EFNA5, EGF, EGFR, EGLN1, EGR1, EGR2, EHF, EHMT2, EIF3E, ELAVL1, ELF1, ELF2, ELF4, ELF5, ENPP2, ENPP7, ENTPD5, EOMES, EP300, EPAS1, EPHB4, EPO, EPX, ERBB2, ERBB3, ERBB4, ERCC2, EREG, ERFE, ESR1, ESR2, ETS1, ETS2, ETV5, EXOC5, EZH2, F2, F2R, FABP1, FAM3B, FAS, FASN, FBN1, FECH, FEV, FFAR1, FFAR3, FGF1, FGF10, FGF12, FGF19, FGF2, FGF8, FGFR1, FGFR2, FGFR3, FHL2, FKBP5, FLT3LG, FMOD, FN1, FNDC5, FOS, FOSL1, FOXA1, FOXA2, FOXA3, FOXC2, FOXF1, FOXF2, FOXO1, FOXO3, FOXO4, FOXP1, FOXP3, FPR2, FSHR, FSIP1, FST, FTH1, FUT8, FZD8, FZD9, G6PD, GABRA1, GABRA2, GATA1, GATA2, GATA4, GATA5, GATA6, GCG, GCK, GDF15, GDF2, GDF5, GFER, GFI1, GFUS, GH1, GHR, GHRL, GIP, GJA1, GLI1, GLI2, GLI3, GLIS2, GLIS3, GLS, GNA11, GNA13, GNA14, GNA15, GNAI2, GNAQ, GNB1, GNMT, GPD1, GPR37, GPR39, GPRC6A, GPS2, GREB1, GRIN2A, GRIN3A, GRK2, GRM3, GRM7, GSK3A, GSR, H1-4, H2AZ1, H4C3, HAND1, HAND2, HAVCR2, HBB, HCN1, HDAC1, HDAC3, HDAC4, HDAC5, HEY1, HEY2, HEYL, HGF, HHEX, HHIP, HIC1, HIF1A, HIP1, HMGA1, HMGA2, HMOX1, HMOX2, HNF1A, HNF1B, HNF4A, HNRNPA2B1, HNRNPD, HNRNPR, HOXA1, HOXA10, HOXA11, HOXA7, HOXB1, HOXB3, HOXB9, HOXC11, HOXC6, HOXC8, HRAS, HRG, HRH3, HSD11B1, HSD17B4, HSF1, HSPB1, HSPD1, HTR1A, HTR4, HTRA1, HTT, ICAM1, ICMT, ICOS, ID1, ID2, ID3, IDH1, IDO1, IDO2, IFNAR1, IFNB1, IFNG, IFT20, IFT88, IGF1, IGF1R, IGF2, IGF2BP1, IGFBP2, IGFBP3, IGFBP4, IHH, IKBKB, IKBKG, IKZF1, IKZF2, IL10, IL10RA, IL11, IL11RA, IL12A, IL12B, IL12RB1, IL13, IL17A, IL18, IL18R1, IL19, IL1A, IL1B, IL1R1, IL2, IL20RB, IL21, IL21R, IL22, IL23A, IL25, IL27, IL27RA, IL32, IL33, IL33R, IL36A, IL36B, IL4, IL5, IL6, IL6R, IL6ST, IL7, IL7R, IMPDH1, INHA, INHBA, INHBB, INPP5D, INS, INSC, INSIG1, INSR, IPMK, IRAK4, IRF1, IRF4, IRF6, IRF8, IRS1, IRX4, ISL1, ISX, ITGA1, ITGA5, ITGA9, ITGAL, ITGAM, ITGAV, ITGB1, ITGB2, ITGB3, ITGB4, ITGB5, ITGB6, ITIH5, ITPR1, JAG1, JAK2, JAK3, JAM2, JUN, JUNB, JUND, KAT2B, KAT5, KAT6A, KCNE3, KCNIP3, KCNK9, KDM1A, KDM3A, KDM6A, KDM6B, KDR, KIF22, KIF5A, KITLG, KL, KLF11, KLF13, KLF2, KLF4, KLF6, KLF9, KLK3, KLKB1, KMT2A, KMT2D, KNG1, KRAS, KRIT1, KRT17, LAMA2, LAT, LBX1, LCN2, LECT2, LEP, LEPR, LGALS1, LGALS3, LGALS9, LGR5, LHX1, LHX2, LIF, LIPE, LIPG, LMAN1, LMNA, LMNB1, LMO4, LOX, LPIN1, LPL, LPXN, LRP1, LRP2, LRP8, LRRC8C, LTA, LTB, LTBP4, LTBR, LTC4S, LTF, LY75, LY86, LY9, LY96, LYN, MAD2L2, MAF, MAFA, MAFB, MAP2K1, MAP2K3, MAP2K6, MAP3K1, MAP3K10, MAP3K3, MAP3K8, MAPK1, MAPK11, MAPK14, MAPK7, MAPK8, MAPK9, MAPKAPK2, MAPT, MARCHF1, MARCHF5, MARK2, MAT1A, MBD1, MBD3, MBTD1, MDK, MECP2, MED1, MED12, MED13, MED28, MED4, MEDAG, MEF2A, MEF2C, MEF2D, MEIS1, MEMO1, MEN1, MEOX1, MERTK, MESP1, MESP2, MGP, MIA, MIF, MKX, MLLT3, MLX, MMP9, MNX1, MOG, MRTFA, MRTFB, MSC, MSH2, MSR1, MST1R, MTOR, MTPN, MTTP, MYB, MYC, MYCN, MYD88, MYDGF, MYF6, MYH11, MYL11, MYOC, MYOCD, MYOD1, MYOG, MZB1, MZF1, NACA, NANOG, NAP1L1, NAPB, NBEAL2, NCOA1, NCOA2, NCOA4, NCOA6, NCOR2, NDST1, NEK7, NET1, NEUROD6, NEUROG1, NEUROG3, NF1, NFAT5, NFATC1, NFATC2, NFATC3, NFATC4, NFE2L2, NFIA, NFIX, NFKB1, NFKB2, NFKBIA, NFKBID, NFYA, NFYC, NGF, NKX2-1, NKX2-2, NKX2-3, NKX2-5, NKX2-8, NKX3-1, NODAL, NOS2, NOS3, NOTCH1, NOTCH2, NOTCH3, NOTCH4, NPAS1, NPM1, NR0B1, NR0B2, NR1D1, NR1D2, NR1H2, NR1H3, NR1H4, NR1I2, NR1I3, NR3C1, NR3C2, NR4A1, NR4A2, NR4A3, NR5A1, NR5A2, NRAS, NREP, NRG1, NRIP1, NRP1, NRTN, NRXN1, NSUN6, NT5E, NTHL1, NTSR1, NUDT21, NUPR1, ODC1, OGA, OGT, ONECUT1, OPCML, OSCAR, OSM, OTX2, OXT, P2RY6, PA2G4, PADI2, PAK2, PAPPA, PARP1, PARP2, PAX2, PAX3, PAX5, PAX6, PAX7, PAX9, PBX1, PBX2, PBX3, PCGF2, PCOLCE2, PCYT1A, PDCD1, PDCD10, PDCL3, PDGFB, PDGFC, PDGFRA, PDGFRB, PDLIM2, PDPK1, PDX1, PDZK1, PEBP1, PELP1, PF4, PFKFB3, PGR, PHC1, PHC2, PHF1, PHF2, PIGR, PIK3C3, PIK3CA, PIK3R1, PITX2, PITX3, PKD1, PKN1, PLA2G10, PLA2G5, PLAG1, PLAU, PLAUR, PLG, PLIN5, PLP1, PLXNB1, PMCH, PMP22, PNPLA2, POLR2A, POMC, POR, POU2AF1, POU2F1, POU2F2, POU4F1, POU5F1, PPARA, PPARD, PPARG, PPARGC1A, PPIE, PPIF, PPP1CA, PPP1R3A, PPP2CA, PPP3CA, PPP3R1, PPT1, PRCP, PRDM1, PRDM16, PRG2, PRKAA1, PRKAA2, PRKACA, PRKCB, PRKCD, PRKCI, PRKCZ, PRKD1, PRKG1, PRL, PRLR, PRMT1, PRMT5, PROC, PROX1, PRR13, PRR5, PSEN1, PSIP1, PSMB11, PTCH1, PTEN, PTGER4, PTGES, PTGES3, PTGR2, PTGS2, PTH, PTH1R, PTK2, PTMS, PTPN1, PTPN2, PTPN22, PTPN6, PTPRC, PTPRJ, PTX3, PURB, QKI, QRFP, RAC1, RAC2, RAD9A, RAF1, RAG1, RALBP1, RARA, RARB, RARG, RASSF1, RASSF8, RBM39, RBP1, RBPJ, RC3H1, RC3H2, RCAN1, RCE1, RCOR1, REL, RELA, RELB, REN, REST, RET, RETN, RETNLB, RFX1, RFX3, RFX5, RFX6, RGCC, RGS10, RGS16, RGS19, RGS4, RHO, RHOJ, RIDA, RIPK2, RNASE1, RNF138, RNF14, RNF2, RNF20, RNF6, RNGTT, ROCK1, ROCK2, ROR1, RORA, RORC, RPA1, RPS6KA3, RSPO3, RUNX1, RUNX2, RUNX3, RXFP1, RXRA, RXRB, RXRG, S100A4, S100A8, S100A9, S1PR1, S1PR3, SAMD4A, SASH3, SATB1, SATB2, SAV1, SBDS, SCAP, SCD, SCGB1A1, SCT, SCX, SELENOS, SELPLG, SERPINA1, SERPINA12, SERPINE2, SERPINF1, SERPINH1, SETDB1, SF1, SF3B2, SFRP4, SFTPA1, SGK1, SGSM1, SH2B1, SHC1, SHH, SHOX2, SIGIRR, SIM1, SIM2, SIN3A, SIRT1, SIRT3, SIX5, SKI, SKIC8, SKIL, SLC13A1, SLC18A3, SLC25A13, SLC27A2, SLC30A3, SLC30A9, SLC51A, SMAD1, SMAD2, SMAD3, SMAD4, SMAD7, SMARCA2, SMARCA4, SMARCB1, SMARCC1, SMARCD3, SMO, SMPD1, SNAI1, SNAI2, SNCA, SOCS6, SOD1, SOD2, SOS2, SOST, SOX10, SOX11, SOX17, SOX2, SOX4, SOX7, SOX9, SP1, SP3, SPARC, SPDEF, SPI1, SPIB, SPRR5, SPTBN2, SRA1, SRC, SREBF1, SREBF2, SRF, SRPK3, SRSF2, ST6GALNAC1, STAG1, STAR, STAT1, STAT2, STAT3, STAT5A, STAT5B, STAT6, STAU1, STEAP3, STK3, STK40, STS, SUCO, SUMO1, SUZ12, SWAP70, SYK, TAC1, TADA2B, TADA3, TAF4, TBX18, TBX21, TBX5, TBXT, TCF12, TCF3, TCFL5, TCIRG1, TEAD1, TEAD2, TEAD3, TEAD4, TENM1, TERT, TET1, TET2, TET3, TFCP2, TFE3, TFRC, TGFA, TGFB1, TGFB1I1, TGFB2, TGFB3, TGFBR1, TGFBR2, TGM2, THBD, THBS1, THBS4, THRA, THRAP3, THRB, TICAM1, TIGIT, TIMP1, TINCR, TIRAP, TLR2, TLR3, TLR4, TLR7, TLR9, TLX3, TMEM123, TMPO, TNC, TNF, TNFAIP2, TNFAIP6, TNFRSF11A, TNFRSF13B, TNFRSF17, TNFRSF1A, TNFRSF21, TNFRSF4, TNFRSF6B, TNFRSF8, TNFRSF9, TNFSF11, TNFSF12, TNFSF13B, TNFSF14, TNFSF15, TNFSF4, TNK1, TNR, TOLLIP, TP53, TP63, TP73, TPSD1, TRAF2, TRAF3, TRAF3IP2, TRAF5, TRAF6, TRAIP, TREM1, TREM2, TRIM72, TRPA1, TRPC3, TRPM7, TSC2, TSC22D3, TSHZ3, TSLP, TSSK3, TWIST1, TXN, TXNIP, TXNRD1, TYK2, UBA7, UBD, UBE2I, UBP1, UCHL1, UCHL3, UCP2, UPF2, USF1, USF2, USP20, USP37, USP48, USP7, VAV1, VCAN, VDR, VEGFA, VEGFB, VEGFC, VEGFD, VGLL3, VHL, VIP, VIPAS39, VIPR1, VTN, WBP2, WLS, WNT11, WNT3, WNT3A, WNT5A, WNT5B, WNT7A, WT1, XBP1, XCL1, XDH, YBX1, YY1, ZBTB16, ZBTB20, ZC3H12A, ZEB1, ZEB2, ZFHX3, ZFP36, ZFPM2, ZG16B, ZMPSTE24, ZNF100, ZNF106, ZNF140, ZNF202, ZNF217, ZNF254, ZNF287, ZNF395, ZNF423, ZNF429, ZNF43, ZNF431, ZNF528, ZNF665, ZNF708, ZNF85, ZNF91, ZP3
Column: 41598_2021_96321_MOESM4_ESM.xlsx-UR_Crypts_Compartment-2000-2021_QIAGEN_All_rights_reserved
Caption: most between in vivo and in vitro (Fig. 3a, Supplementary Fig. S4b and Table **S3**)  Supplementary Information 4

Genes (840): ABCA1, ABCA4, ABCB6, ABCG1, ACAN, ACE2, ACKR2, ADA, ADAM8, ADAMTS12, ADCYAP1, ADGRF5, ADIPOQ, ADM, ADORA2A, ADORA2B, AFF1, AGT, AHR, AIM2, AIMP1, AIRE, AKT1, ALAS1, ALOX12, AMACR, AMBP, ANKRD42, ANO6, ANTXR1, AP1M1, AP2M1, APCS, APOBEC1, APOE, APOL1, ARHGAP21, ARID5A, ARID5B, ARK2C, ARL5B, ARNT, ARRB2, ASCL2, ASGR2, ATF1, ATF2, ATF3, ATF4, ATF5, ATP6V0C, ATP8A2, ATXN7, AVPR2, AZI2, B2M, B4GALT1, BACH2, BAK1, BAMBI, BATF3, BAX, BCAP31, BCL10, BCL2, BCL3, BCL6, BHLHE40, BICD2, BLVRA, BPIFA1, BRD4, BTK, BTN3A1, BTN3A2, BTNL2, C1QA, C3, C3AR1, C5, C5AR1, C5AR2, C6, C7, C9, CACNA2D1, CADM1, CALHM6, CALR, CAPN1, CARD14, CARD8, CARD9, CARM1, CASP1, CASP4, CASP8, CAT, CBL, CCDC134, CCDC88A, CCDC88B, CCK, CCL11, CCL18, CCL19, CCL2, CCL21, CCL22, CCL3L3, CCL5, CCN1, CCR2, CCR4, CCR5, CCR6, CD14, CD160, CD2, CD200R1, CD226, CD244, CD27, CD274, CD276, CD28, CD33, CD4, CD40, CD40LG, CD48, CD5, CD6, CD7, CD70, CD79A, CD79B, CD8A, CD96, CDKN1A, CDKN2A, CEACAM3, CEBPB, CELA1, CFB, CFH, CFTR, CHD1, CHRNA7, CHUK, CIRBP, CISH, CLDN6, CLEC10A, CLEC2A, CLEC4E, CLIC4, CLTC, CMIP, CNBP, CNEP1R1, CNR1, COCH, COLEC12, CORT, CPB2, CR1, CREB1, CREB3L3, CREBBP, CRLF1, CRTAM, CRX, CSF1, CSF2, CSHL1, CTCF, CTLA4, CTNNB1, CTNS, CTSB, CTSC, CTSG, CTTN, CUX1, CXCL10, CXCL12, CXCL14, CXCL16, CXCL2, CXCL3, CXCL9, CXCR2, CXCR3, CXCR6, CYBB, CYCS, CYP1A2, CYP1B1, CYP27B1, DBH, DCN, DCTN4, DDT, DEF6, DGKZ, DHX58, DICER1, DIO2, DKK2, DKK3, DNASE2, DPP4, DRD5, DUSP1, DUSP10, DUSP16, DUSP22, DYSF, EBF1, EBI3, EGLN1, EGR2, EIF2AK2, EIF2AK4, EIF2S1, ELF1, ENTPD1, EOMES, EP300, EPHB2, EPS15, ERAP1, ERO1A, ETS1, EYA4, EZH2, F2RL1, FAS, FASLG, FBXO8, FCGR2A, FEM1A, FHL2, FICD, FLI1, FLT3, FLT3LG, FN1, FOXA3, FOXE1, FOXJ1, FOXL2, FOXP1, FSCN1, FYB1, FYN, GAD2, GADD45A, GADD45G, GATA3, GATM, GCN1, GHR, GIMAP1-GIMAP5, GLI2, GLIS2, GLRX, GNA13, GNA14, GNA15, GNAI2, GNAQ, GNAS, GNAZ, GNB3, GNE, GPR183, GPX1, GPX8, GRM7, GSK3B, GUCY2C, H3C6, H4C2, HBB, HCST, HGF, HLA-A, HLA-B, HLA-DPB1, HLA-DRB1, HLA-E, HMGCS2, HMOX1, HNRNPA2B1, HOXC8, HP1BP3, HRH3, HRH4, HSF2, HSP90AA1, HSPB1, HSPBP1, HSPD1, HTR7, ICAM1, ICAM3, ICAM5, ICOS, ID2, ID3, IFI30, IFIH1, IFIT1, IFNA10, IFNA14, IFNA16, IFNA17, IFNA2, IFNA21, IFNA4, IFNA5, IFNA6, IFNA7, IFNA8, IFNAR1, IFNAR2, IFNB1, IFNE, IFNG, IFNGR1, IFNGR2, IFNK, IFNL2, IFNL3, IFNLR1, IFNW1, IGF1, IKBIP, IKBKB, IKBKE, IKBKG, IKZF1, IL10, IL10RA, IL10RB, IL11RA, IL12A, IL12B, IL12RB1, IL12RB2, IL13, IL15, IL16, IL17A, IL17F, IL17RA, IL18, IL18BP, IL18RAP, IL1A, IL1B, IL1R1, IL1R2, IL1RN, IL2, IL20, IL20RB, IL21, IL21R, IL22, IL22RA2, IL23A, IL23R, IL27, IL27RA, IL2RG, IL33, IL33R, IL36A, IL36B, IL36G, IL36R, IL36RN, IL37, IL4, IL4I1, IL5, IL6, IL6R, IL6ST, IL7, IL7R, IL9, ING4, INPP5D, INSIG1, IRAK1, IRAK3, IRAK4, IRF1, IRF4, IRF8, IRF9, ISG15, ITGAE, ITGAM, ITGB2, ITGB7, ITK, JAK1, JAK2, JAK3, JPH4, JUN, JUNB, JUND, KCNA3, KCNE3, KCNIP2, KDM1A, KDM2B, KIDINS220, KIR2DL4, KIT, KITLG, KLHL22, KLK8, KLRB1, KRT17, KY, LAIR1, LAMA5, LAMP1, LAYN, LBP, LCK, LCN2, LECT2, LEF1, LEP, LGALS1, LGALS3, LGALS8, LGALS9, LGALS9B, LIF, LILRB1, LILRB4, LITAF, LRP2, LRRC32, LTA, LTB, LTB4R, LTC4S, LUM, LY96, LYN, MAF, MAL, MAP2K3, MAP3K2, MAP3K4, MAP3K7, MAP3K8, MAPK7, MAPKAPK2, MAPKAPK3, MAPT, MARCHF2, MARCO, MARK2, MAVS, MBD2, MBTD1, MCOLN2, MED13L, MEOX2, MIF, MLANA, MMP10, MOG, MOGAT1, MRC1, MSR1, MST1R, MUC5AC, MVP, MYB, MYBPC3, MYC, MYD88, MYF6, MYH6, N4BP1, NAMPT, NBEAL2, NCF4, NCOA2, NCR1, NCR3, NDFIP2, NDRG1, NEK6, NEK7, NF1, NFAT5, NFATC2, NFE2L2, NFIL3, NFKB1, NFKBIA, NFKBIB, NFKBIE, NFKBIZ, NKRF, NKX2-1, NLRC4, NLRP12, NLRP3, NOD2, NOS2, NOS3, NPM1, NR1H2, NR1H3, NR5A2, NRAS, NRL, NTN1, NYX, OGG1, OPRD1, OPRM1, ORAI1, OSCAR, OSM, OSMR, OTX2, PADI2, PALS1, PAPOLB, PARP1, PARP14, PAX5, PDCD1, PDCL, PDE4A, PDE4B, PDE4D, PDIA4, PDPK1, PEBP1, PELI2, PGLYRP1, PGLYRP2, PGLYRP3, PGLYRP4, PGRMC1, PGS1, PHLPP1, PI3, PIGR, PIK3C3, PIK3CD, PIK3CG, PIK3IP1, PIK3R2, PILRA, PILRB, PIP5K1C, PLAAT4, PLAT, PLAU, PLCE1, PLD4, PLP1, PMEL, PON2, POR, POU2AF1, POU2F2, POU5F1, PPARG, PPARGC1A, PPIF, PPP2CA, PPP2R1A, PPP2R5C, PPT1, PRDM1, PRDM16, PRF1, PRKACA, PRKACB, PRKCA, PRKCD, PRKCI, PRKD1, PROC, PSMB11, PSMB9, PTEN, PTGES, PTGES3, PTK2B, PTPN1, PTPN6, PTPRC, PTPRE, PTPRJ, PYGO1, RAB11FIP3, RAB4A, RABGEF1, RAC2, RAET1E, RAG1, RAG2, RAMP1, RAP1A, RAP1B, RARA, RARB, RASAL3, RC3H1, RC3H2, RDH8, REL, RELA, RELB, RFXANK, RGMB, RGS10, RGS16, RHBDD3, RHOH, RIDA, RIGI, RIPK1, RIPK2, RNASEH2B, RNF19B, RNF31, RORA, RORC, RPL19, RPS6KB2, RS1, RTKN, RUNX1, RUNX3, RXRA, RXRB, S100A4, S100A8, S100A9, SAFB, SAMSN1, SATB2, SCAP, SCARA3, SCARA5, SCARB1, SCD, SDC1, SELL, SELP, SELPLG, SERPINE1, SERPINE2, SETD7, SETDB1, SFTPA1, SFTPD, SH2D1B, SH3RF1, SIGIRR, SIT1, SKAP1, SLAMF6, SLC12A3, SLC16A1, SLC25A4, SLC2A8, SLC6A1, SLC7A2, SLC7A5, SLC7A8, SLC9A3, SMAD1, SMAD3, SMARCC2, SMYD5, SOCS1, SOCS6, SOX2, SOX7, SPI1, SPIB, SPMAP1, SPN, SPPL2A, SPRR5, SQSTM1, SREBF1, SRPK1, ST14, STAT1, STAT2, STAT3, STAT4, STAT5A, STAT6, STC1, STING1, STK38, STS, STX11, SYNPO, SYVN1, TAB1, TAC1, TACR1, TACR2, TANK, TAPBP, TARDBP, TBK1, TBL1X, TBL1XR1, TBP, TBX21, TCF3, TCF7, TFPI2, TG, TGFB1, TGFBR2, TGIF1, THBD, THRA, THRB, TICAM1, TIFA, TIRAP, TLE4, TLE5, TLR2, TLR3, TLR4, TLR5, TLR7, TLR8, TLR9, TNC, TNF, TNFAIP3, TNFAIP8, TNFRSF10A, TNFRSF10B, TNFRSF18, TNFRSF1A, TNFRSF1B, TNFRSF4, TNFRSF9, TNFSF11, TNFSF12, TNFSF14, TNFSF15, TNFSF4, TNFSF9, TNIP1, TP73, TPP2, TPSD1, TPSG1, TRA, TRADD, TRAF2, TRAF3, TRAF3IP2, TRAF3IP3, TRAF6, TRAT1, TRB, TRD, TREM1, TRG, TRIM21, TRIM27, TRIM28, TRIM29, TRPA1, TRPM2, TRPM8, TRPV4, TSHZ3, TTR, TYROBP, UBASH3A, UBE2K, UBP1, UCN, UCP1, ULBP1, ULBP2, UNC5B, UNC93B1, USP18, VAV1, VCAN, VEGFA, VIP, VIPR1, VIPR2, VSIR, VTCN1, WAS, WDR77, WWTR1, XBP1, XCL1, YY1, ZBED2, ZBTB20, ZBTB7B, ZC3HAV1, ZFP36, ZFP90, ZG16, ZMPSTE24, ZNF106, ZNF217, ZNF423, ZNF426, ZNF503, ZRANB1
Column: 41598_2021_96321_MOESM4_ESM.xlsx-UR_Crypts_Gender-2000-2021_QIAGEN_All_rights_reserved
Caption: most between in vivo and in vitro (Fig. 3a, Supplementary Fig. S4b and Table **S3**)  Supplementary Information 4

Genes (505): ACAN, ACKR2, ADAM10, ADORA2A, ADRB2, AGT, AHCY, AIRE, AKNA, AMACR, AMH, ANO6, ANTXR1, AP2M1, APCS, APOBEC1, AR, ARHGAP21, ARID5A, ARID5B, ATF2, ATF3, ATF4, ATP6V0C, AVPR2, AZI2, B2M, BACH2, BAMBI, BATF3, BCL11B, BCL2, BMP6, BMP7, BRD2, BRD3, BRD4, BTK, BTN3A1, BTN3A2, BTNL2, C1QA, C3AR1, C5AR1, CADM1, CALHM6, CAMK4, CAPN1, CARD8, CASP4, CBFB, CBX5, CCDC134, CCDC88B, CCK, CCL18, CCL2, CCND1, CCR3, CCR5, CCR6, CD14, CD160, CD2, CD226, CD27, CD274, CD276, CD28, CD33, CD4, CD40, CD40LG, CD48, CD5, CD6, CD7, CD70, CD79A, CD79B, CD80, CD86, CD8A, CD96, CDK11B, CDKN3, CEACAM3, CELA1, CHRNA1, CIITA, CLEC4G, CMIP, CNEP1R1, CNR1, COL11A1, CORT, CPB2, CR1, CREB1, CREBBP, CRLF1, CRTAM, CSF2, CTBP1, CTCF, CTNNB1, CTSG, CTTN, CXCL12, CXCL14, CXCL9, CXCR6, CYCS, CYLD, DCAF13, DCN, DEF6, DGKZ, DHX58, DICER1, DKK2, DLX1, DLX5, DMRT1, DRD5, DTNBP1, DUSP10, DUSP16, DYSF, EBI3, EGR2, EIF2S1, ELAVL1, ELF1, ELF2, EP300, EPS15, ERBB2, ETS1, EZH2, F2RL1, FHL1, FHL2, FICD, FNIP1, FOXO1, FOXO6, FOXP3, FYB1, FYN, G3BP1, GAD2, GADD45G, GAPDH, GATA2, GATA3, GDF15, GDF2, GFI1, GIMAP1-GIMAP5, GLI2, GNAS, GNAZ, GNE, GPR183, GRP, GSC, GUCY2C, HES1, HES3, HEYL, HIP1, HLA-B, HLA-DPB1, HLA-DRB1, HLA-E, HLA-G, HNRNPA2B1, HRH3, HRH4, HSD11B1, HSF1, HSF2, HSP90AA1, HSP90B1, HSPB2, HSPBP1, HTR4, ICAM3, ICAM5, ICOS, ID2, ID3, IFNA2, IFNG, IFNGR2, IKZF2, IL10, IL10RA, IL11, IL12A, IL12RB1, IL12RB2, IL15, IL16, IL18R1, IL18RAP, IL1B, IL1RN, IL2, IL20RB, IL21, IL21R, IL22RA2, IL23A, IL23R, IL27, IL27RA, IL2RG, IL33, IL33R, IL36RN, IL4, IL4I1, IL6, IL6R, IL6ST, IL7, IL7R, INHA, INHBA, INPP4B, INSIG1, INSR, IRAK1, IRAK3, IRF4, IRF8, IRF9, ISG15, ISL1, ITGAD, ITGAE, ITGAM, ITGB2, ITGB7, ITK, JAK3, JPH4, JUN, JUND, KAT7, KCNIP2, KIDINS220, KIR2DL4, KISS1, KLF2, KLHL22, KLK8, KLRB1, KY, LAMP1, LAYN, LCK, LCP2, LDB1, LDLR, LGALS1, LGALS3, LGALS9, LITAF, LMO2, LRP2, LRRC32, LTA, LTC4S, MAF, MAL, MAP3K2, MAP3K4, MAP3K8, MAPK9, MARK2, MESP1, MESP2, MIF, MLANA, MOG, MRC1, MSMB, MSX2, MT3, MUC5AC, MYH6, NANOG, NCOA2, NCR3, NDFIP2, NEK7, NEUROG3, NFAT5, NFATC1, NFATC2, NFIL3, NFKB2, NFKBIA, NFKBIB, NKRF, NLGN2, NOD2, NOS2, NOTCH1, NR5A1, NR5A2, ONECUT2, OPRD1, PAPOLB, PARP1, PARP9, PATZ1, PAX9, PCGF2, PDCD1LG2, PDE4A, PDE4D, PDLIM2, PGLYRP1, PGLYRP2, PGLYRP3, PGLYRP4, PGRMC1, PGS1, PHB1, PI3, PIK3CD, PIK3CG, PIK3IP1, PILRB, PIP5K1C, PLA2G2D, PLCE1, PLD4, PLP1, PLXNB1, PMEL, PMEPA1, POU4F1, POU5F1, PPIF, PPP2CA, PPP2R1A, PPP2R5C, PPP3R1, PPP4R3A, PPT1, PRDM1, PRKACA, PRKACB, PRKD1, PROCR, PSMB11, PTBP1, PTPRC, PTPRJ, PXN, RAB11FIP3, RAB4A, RAG1, RAG2, RAP1B, RARA, RARB, RASAL3, RBP3, RC3H1, RC3H2, RCHY1, RDH8, REL, RELA, RELB, REST, RET, RFXAP, RGS10, RHBDD3, RHOH, RIDA, RNF14, RNF17, RNF19B, RNF6, RORC, RPS6KA3, RTKN, RUNX1, SAMSN1, SART3, SCX, SELL, SELPLG, SERPINE1, SERPINE2, SERPINH1, SH2D1A, SH2D1B, SH3RF1, SHH, SIN3A, SIT1, SKAP1, SLAMF1, SLAMF6, SLC12A3, SLC16A1, SLC32A1, SLC7A5, SLC7A8, SMARCA2, SMARCA4, SMARCA5, SMARCC1, SMARCC2, SMARCD1, SMO, SOCS1, SOX3, SPI1, SPIB, SPN, SREBF1, SSB, STAG1, STAT1, STAT2, STAT3, STAT4, STAT5A, STAT6, STX11, SUZ12, SYK, TACR1, TACR2, TAF4B, TAF7L, TBK1, TBL1X, TBX21, TCF12, TCF3, TDP2, TFDP2, TGFB1, TLE4, TLE5, TLR2, TLR4, TNF, TNFRSF10A, TNFRSF10B, TNFRSF13C, TNFRSF4, TNFRSF9, TNFSF13B, TNFSF4, TNFSF9, TNK2, TPP2, TPSD1, TRADD, TRAF3IP3, TRAT1, TRB, TRD, TRG, TRIM27, TRIM29, TXK, TYR, UBE2K, UBQLN1, UGT2B15, UGT2B17, ULBP1, ULBP2, URI1, USP37, VAV1, VAV3, VIPR2, VTCN1, WAS, XCL1, XRCC6, ZBTB16, ZC3H12A, ZC3H12C, ZFP57, ZFP90, ZG16, ZIC5, ZNF106, ZNF503, ZRANB1
Column: 41598_2021_96321_MOESM4_ESM.xlsx-UR_Crypts_Aging-2000-2021_QIAGEN_All_rights_reserved
Caption: most between in vivo and in vitro (Fig. 3a, Supplementary Fig. S4b and Table **S3**)  Supplementary Information 4

Genes (611): ABCB11, ABCB6, ACOX1, ADAM17, ADCYAP1, ADTRP, AEBP1, AGT, AGTR1, AHCY, AHR, AIRE, AKNA, ALOX15, ALOX15B, AMD1, ANGPTL4, AP1M1, APC, APLNR, APOA4, APOE, APOH, APP, AR, ARID4A, ARID4B, ARNT2, ASB2, ASXL1, ASXL2, ATF2, ATG12, ATN1, ATOH1, ATP8A2, BDNF, BEX3, BHLHE40, BMP2, BMP4, BMPR2, BOC, BRD2, BSCL2, BSN, BTNL2, C1QL3, C9orf72, CA2, CA4, CACNA1E, CADPS2, CAMKK2, CARF, CARHSP1, CASK, CAV1, CBFB, CBX5, CCHCR1, CCNH, CCR2, CD2, CD36, CDH1, CDK11B, CDKN2A, CDX1, CDX2, CEBPA, CEBPB, CEBPD, CELA1, CERS2, CFTR, CHD4, CLEC10A, CLEC11A, CNR1, CNTF, COL11A1, COL17A1, COLQ, COMMD3-BMI1, CR1L, CREB1, CREB3L3, CREBBP, CSF2, CSHL1, CSN1S1, CTNNB1, CTR9, CTSE, CTSG, CX3CL1, CX3CR1, CXCL12, CYLD, CYP27A1, CYP2E1, DAZ2, DDT, DGAT1, DGCR8, DIO3, DLL1, DLX5, DLX6, DMC1, DMRT1, DPAGT1, DRD2, DRD3, DUSP6, DYSF, EAF1, ECI1, EDF1, EED, EEF2, EFNA1, EFNA2, EFNA3, EFNA4, EFNA5, EGR1, EGR2, EHF, EHHADH, EIF3E, ELF3, ELF5, ELN, EP300, EPAS1, ERBB4, ERFE, ERH, ESR2, ESRRB, ESRRG, ESYT3, ETV5, ETV7, EVX1, EXT1, EZH2, F2, FABP1, FECH, FERMT1, FERMT2, FEV, FFAR1, FGF1, FGF19, FGF2, FGF7, FGF8, FGFR2, FHL1, FIGLA, FITM2, FKBP5, FOS, FOXA1, FOXA2, FOXA3, FOXL1, FOXO1, FOXO3, FOXP3, FSHR, FSIP1, FST, FZD2, GABARAP, GABARAPL1, GABRA2, GALNT3, GATA2, GATA4, GATA5, GATA6, GCG, GCGR, GDF3, GDNF, GHRL, GLI2, GLIS3, GNA11, GNAS, GPD1, GPRASP1, GPX8, GRB2, GRIN1, GRIN2A, GRIN3A, GRM3, GRP, GSR, GSTP1, GSTZ1, H2BC3, H3-4, H4C3, HAX1, HCN1, HDAC1, HDAC4, HDLBP, HEY2, HEYL, HFE, HIP1, HIPK2, HMGB1, HMGN1, HNF1A, HNF1B, HNF4A, HNRNPA2B1, HNRNPM, HOXA1, HOXA10, HOXA7, HOXB1, HOXB3, HOXB4, HOXC5, HOXC8, HOXD12, HSD17B4, HTT, ID3, IDO2, IFNA17, IFNA4, IFNB1, IFNG, IFNK, IFNW1, IFT57, IGF1, IKBKB, IKZF2, IL10, IL10RA, IL11, IL13, IL17A, IL18, IL1A, IL1B, IL2, IL22, IL33, IL4, IL6, IL6R, IL6ST, INHA, INHBA, INHBB, INS, INSIG1, IQGAP2, IRS2, ISL1, ITGA5, ITPR3, JAG1, JAK1, JAK2, JUN, JUNB, JUND, KAT5, KAT6A, KCNE3, KCNK9, KDM3B, KDM6B, KIF5A, KLB, KLF2, KLF4, KMT2A, KRT14, KRT16, LAMC1, LEP, LEPR, LGR4, LHCGR, LHX1, LIF, LORICRIN, LPCAT3, LRP2, LTBR, LTF, LY75, LY96, LYN, MACROH2A1, MAF, MAFA, MAFB, MAPK14, MAPK8IP1, MAPK8IP2, MAPT, MAT1A, MCAM, MECP2, MED1, MED13, MEDAG, MEF2A, MEIS1, MEN1, MESP1, MET, MEX3A, MGP, MLLT3, MNX1, MOG, MORC1, MSTN, MTOR, MTTP, MUC1, MYOC, MZB1, NAGLU, NAMPT, NAP1L1, NCOA1, NCOA2, NCOA4, NCOA6, NCOR1, NCOR2, NEDD9, NET1, NEUROD1, NEUROG3, NFE2L2, NFKBIA, NFKBID, NGF, NHERF1, NKX2-1, NKX2-2, NKX2-8, NKX6-1, NMNAT1, NPAS1, NPAS3, NPC1, NPC2, NPM1, NPY, NR0B2, NR1H3, NR1H4, NR1I2, NR1I3, NR2F1, NR3C1, NR4A1, NR4A2, NR5A2, NRAS, NRG1, NRXN1, NTF3, NTS, NTSR1, OGA, OGT, OPCML, OPN5, OSCAR, OSM, OTX2, OXT, P2RY14, PAK1, PARP2, PASK, PATZ1, PAX3, PAX4, PAX6, PAX7, PBX1, PBX3, PCGF2, PCSK2, PCSK4, PCYT2, PDGFRB, PDLIM2, PDX1, PELP1, PGR, PHC1, PHC2, PHF1, PIAS4, PIGA, PIK3C3, PIN4, PITX3, PKD1, PKD1L3, PLA2G10, PLA2G2E, PLAT, PLEKHA1, PLEKHA2, PLPP3, PLXNB1, POLB, POR, POU2F1, POU4F1, POU5F1, PPARA, PPARD, PPARG, PPARGC1A, PPIF, PPP2R5E, PRDM1, PRKAA1, PRKAA2, PRLR, PRMT1, PRRX1, PRSS8, PSIP1, PTEN, PTPRS, QRFP, RAI1, RANBP2, RAPGEF3, RARA, RARB, RARG, RBM17, RBP1, RBPJ, RBPJL, RELN, REST, RETNLB, RFX6, RGCC, RHO, RIPK2, RNF14, RNF2, RNF20, RNF40, RNF6, ROBO1, RORA, RORC, RPGRIP1L, RPSA, RSPO3, RUNX1T1, RUNX2, RXRA, RXRB, RXRG, RYBP, SAP18, SBDS, SCD, SCG5, SCYL2, SECISBP2, SEPHS1, SETDB1, SF3B2, SFRP4, SGK1, SGSM1, SH3KBP1, SHH, SIAH2, SIM1, SIM2, SIRT1, SKI, SKIC8, SLC13A1, SLC25A13, SLC27A2, SLC2A2, SLC30A3, SLC30A7, SLC32A1, SLC51A, SLC51B, SLC5A1, SLC9A6, SMAD3, SMAD5, SMAD9, SMARCA2, SMARCB1, SNCA, SOCS1, SOD1, SOST, SOX10, SOX17, SOX2, SOX3, SOX4, SOX9, SP1, SP3, SPDEF, SPINT1, SPZ1, SRC, SREBF1, SREBF2, SSTR2, ST14, STAR, STAT1, STAT3, STAT5B, STAT6, STK11, STK40, SUMO1, SUZ12, SYNCRIP, TAAR1, TADA3, TAF4B, TBP, TBX18, TCF12, TET1, TET2, TFCP2L1, TGFA, TGFB1, TGFB1I1, TGFB2, TGFBR1, THBS4, THRA, THRB, TIMP1, TLR2, TLR5, TLR9, TLX1, TLX3, TMEM123, TNF, TNFRSF11A, TNFRSF17, TNFSF14, TNFSF15, TNR, TP63, TRAF6, TWIST1, TXNIP, TXNRD1, TYR, TYROBP, UBB, UBE2I, UGDH, UGT2B15, UGT2B17, UGT2B4, USP37, USP4, USP7, VCAN, VDR, VIP, WNT3A, WNT5A, WNT7A, ZBTB16, ZBTB20, ZC3H12C, ZFHX3, ZNF106, ZNF202, ZNF217
Column: 41598_2021_96321_MOESM4_ESM.xlsx-UR_Organoids_Compartment-2000-2021_QIAGEN_All_rights_reserved
Caption: most between in vivo and in vitro (Fig. 3a, Supplementary Fig. S4b and Table **S3**)  Supplementary Information 4

Genes (624): ABCB4, ABCB6, ABRAXAS2, ACE, ACE2, ACTN4, ACVR1, ADAM12, ADAMTS12, ADGRF5, AGER, AGT, AHR, AKAP5, ALOX12, ANGPT2, ANXA1, AP2B1, APOD, APOE, AR, ARID1A, ARID1B, ARID2, ARIH2, ARK2C, ARRB2, ATF3, ATM, ATP2B3, ATP4A, ATP4B, AURKA, AXIN2, AZU1, B3GNT2, B4GALT6, BAG2, BAG4, BAIAP2, BCAP31, BCL3, BGN, BHLHA15, BHLHE41, BIRC3, BMP6, BMP7, BPIFA1, BSCL2, BSG, BTBD7, BTG2, C1QTNF1, C1QTNF12, C5, CABIN1, CACNA1H, CALU, CAMK1, CAMP, CARD16, CARD18, CARD8, CASP8, CAV1, CBX5, CBX7, CCL1, CCL2, CCL3, CCN1, CCN3, CCNA1, CD163, CD200, CD28, CD40, CD40LG, CD47, CD5L, CD8B, CDK5R1, CDX1, CDX2, CEACAM21, CEACAM5, CEACAM6, CEACAM7, CEBPA, CEBPD, CEBPE, CEBPZ, CES1, CFLAR, CFTR, CHD1, CHI3L1, CLC, CLEC10A, CLEC4E, CLEC4G, CLEC7A, CLIC1, CLU, CMPK2, CNR1, COL1A2, COLQ, CPTP, CREB3L3, CREBBP, CRTAP, CSF1, CSHL1, CSNK1E, CSTB, CTCF, CTNNB1, CTR9, CTSG, CTSS, CX3CL1, CXCL12, CYBC1, CYLD, CYP1A2, CYP1B1, CYP27A1, CYP27B1, CYP2C8, DACH1, DAGLA, DAPK1, DCN, DDT, DERL1, DICER1, DIO3, DKK1, DMD, DNM2, DUSP1, DYNLRB1, EDAR, EDN1, EED, EGF, EGFR, EGR1, EGR2, EHF, EIF3I, ELF5, ELN, ENPP1, ENPP7, ENTPD2, EP300, EPAS1, EPHB4, ESR2, ETS1, EZH2, F12, F2, F2R, F3, FANCC, FBLN2, FBN1, FBXO8, FCGR1A, FCGRT, FECH, FFAR1, FGF1, FGF10, FGF16, FGF19, FGF2, FGF3, FGF7, FGFR2, FGG, FN1, FNIP1, FOXA1, FOXA2, FOXP1, FOXP3, FSCN1, FSTL1, FTO, GATA4, GATA6, GBP5, GC, GCG, GDF10, GDF15, GFI1, GIPC1, GIT1, GJC1, GLI1, GLI2, GNA11, GNPAT, GPD1, GPS2, GPSM3, GRIA1, GRIA2, GRIN1, GRIN3A, GRP, GSDMD, GUCY2D, HBB, HCAR2, HDGF, HDLBP, HECTD3, HES1, HEY2, HGF, HIF1A, HK1, HLTF, HLX, HMGB2, HMX2, HNF1A, HNF1B, HNF4A, HOXD3, HSPD1, IBSP, IFNAR1, IFNB1, IFNG, IFNGR1, IFNLR1, IGF1, IGF1R, IGFBP5, IKBKB, IKBKG, IL10, IL10RA, IL11, IL11RA, IL13, IL17A, IL17C, IL18, IL1A, IL1B, IL1R1, IL1R2, IL22, IL25, IL26, IL33, IL36B, IL37, IL4R, IL6, IL6R, IL6ST, ILK, INAVA, ING2, INHA, INHBB, INSR, IPO5, IRF4, ISL1, ITGA1, ITGA3, ITGA4, ITGAX, ITGB1, ITGB3, ITGB6, JAK1, JAK2, JUN, JUNB, KCNE2, KCNJ5, KCNK9, KCNQ1, KDM1A, KDM3A, KDM4A, KDM6A, KIF1B, KLF10, KLF11, KLF2, KLF4, KLF5, KLK5, KRAS, KRT14, L1CAM, LAMA3, LAMC2, LATS1, LAYN, LBH, LBP, LCN2, LDB1, LEP, LGALS1, LIF, LIPG, LPIN1, LRP1, LRP4, LRP6, LRPAP1, LTA, LTB, LTBP1, LTBR, LY6E, LYZ, MALT1, MAP2K3, MAP2K4, MAP3K7, MAPK1, MAPK8, MAPK9, MAPT, MAT1A, MBD2, MCOLN1, MDC1, MED12, MEF2A, MEFV, MEP1A, MEP1B, MGP, MR1, MSX2, MUC2, MYD88, MYLIP, NAAA, NAGLU, NAP1L1, NBN, NBR1, NCOA2, NCOR1, NCOR2, NEDD9, NFATC1, NFKBIA, NKX2-1, NKX2-8, NLRC3, NLRC4, NLRP1, NLRP2, NLRP3, NLRP7, NOTCH1, NOTCH4, NPR1, NR0B2, NR1H4, NR1I3, NR2C2, NR2F1, NR2F2, NR3C1, NR3C2, NR4A1, NR4A2, NR5A1, NR5A2, NRIP1, NT5E, NTRK3, NTS, ODC1, OGA, OGG1, OPA1, OPN5, ORM2, OSM, OTX2, P2RX4, P2RX7, PANX1, PARG, PARM1, PASK, PAX3, PAX5, PCDH11Y, PCSK9, PDLIM2, PDPK1, PELI3, PELP1, PEX11A, PGF, PHB1, PIAS4, PIK3R1, PKD1, PLA2G2E, PLAT, PLAU, PLG, PLN, POPDC2, POU2F1, POU4F1, POU5F1, PPARA, PPARD, PPARG, PPARGC1A, PPIF, PPP3R1, PRCC, PRDM1, PRKAA1, PRKAA2, PRKCB, PRKCD, PRKD1, PROC, PSTPIP2, PTAFR, PTGES, PTGS1, PTGS2, PTH, PTPN9, PTX3, PYDC1, PYDC2, PYGO1, RAC1, RAG2, RAPGEF3, RARA, RARB, RBP4, REG3G, RET, RETNLB, RGS19, RGS4, RHOC, RIPK1, RIPK2, RNASEL, RNF11, RNF31, RNF8, RORA, RORC, RPS6KA5, RPSA, RUNX1, RUNX3, RXRA, RXRB, S100A14, S100A6, S100A8, S100A9, SAA1, SCAP, SCD5, SCLY, SCUBE3, SELP, SELPLG, SFRP1, SFTPA1, SFTPD, SGSM1, SHH, SIGLEC11, SIM2, SIRT1, SIRT3, SIRT4, SIX1, SLC25A13, SLC27A1, SLC2A1, SLC2A2, SLC32A1, SLC39A4, SLC51A, SLC7A11, SMAD2, SMAD3, SMAD4, SMAD5, SMAD7, SMAD9, SMARCA4, SMARCB1, SNCA, SOCS2, SOD2, SOX2, SP1, SP3, SP4, SPARC, SPATA2, SPHK1, SPI1, SPMAP1, SPOCK1, SREBF1, SREBF2, SRR, SSB, SST, STAT1, STAT3, STAT4, STAT5A, STAT5B, STC1, STING1, STK11, STK16, STK4, STRAP, STX2, TAAR1, TAB1, TAC4, TBX1, TCF12, TCF7L2, TEAD4, TET2, TGFB1, TGFB1I1, TGFB2, TGFBR2, TGM2, THRA, THRB, THY1, TIMP1, TIMP2, TIMP3, TINCR, TLR2, TLR3, TLR5, TMBIM1, TMSB4X, TNC, TNF, TNFAIP3, TNFRSF1A, TNFRSF1B, TNFSF11, TNIP1, TNNT2, TP73, TRAF3IP2, TRAF6, TRB, TRD, TREM1, TRG, TRIM16, TRIM21, TRPC6, TRPS1, TSC22D1, TSC22D3, UBA2, UBE3A, UCP1, USP50, USP6, VCAN, VIP, VSIG4, VSNL1, VTN, WDR77, WLS, WNT3A, WT1, WWTR1, XDH, XIAP, YY1, ZBP1, ZBTB16, ZBTB20, ZC3H8, ZEB1, ZFHX3, ZFP90, ZFYVE16, ZNF24, ZNF426, ZNF451
Column: 41598_2021_96321_MOESM4_ESM.xlsx-UR_Organoids_Gender-2000-2021_QIAGEN_All_rights_reserved
Caption: most between in vivo and in vitro (Fig. 3a, Supplementary Fig. S4b and Table **S3**)  Supplementary Information 4

Paper: PMC8371140 (part 1 of 3)
